Source: Rummagene, which extracts columns of genes from supplementary tables. Genes are given as human symbols even where the study used another organism, and not in the table's order.

Genes (53): ADD3, ADSS1, AKIRIN1, APRT, BBIP1, BTBD6, CBFA2T3, CDC42EP1, CDCA4, CDK10, CLYBL, CRIP1, CSF2RB, CYBA, CYTH4, DEF8, DUSP5, ERICH1, GNA13, GPR183, HDDC2, HINT3, INF2, KCTD17, MACF1, MPST, MTA1, MVD, MXI1, MYCBP, NCF4, NCOA7, NDUFS5, NUDT14, PABPC4, PACS2, PDCD4, PLD4, PPIE, RHBDL2, RNF166, RRAGC, SHOC2, SIVA1, SMC3, SMNDC1, STK24, TCF25, TM9SF2, TRMT11, UBAC2, XRCC3, ZNF276
Column: KEPI_A_2445447_SM8435.xlsx-S6-Unnamed_2

Genes (28): ADD3, ADSS1, APRT, BBIP1, BTBD6, CBFA2T3, CDCA4, CDK10, CRIP1, CYBA, DEF8, DUSP5, INF2, MTA1, MVD, MXI1, NUDT14, PACS2, PDCD4, PLD4, RNF166, SHOC2, SIVA1, SMC3, SMNDC1, TCF25, XRCC3, ZNF276
Column: KEPI_A_2445447_SM8435.xlsx-S7-Unnamed_2

Paper: PMC12118157
